Paper: PMC7701245
Gene lists read by software from the paper's tables and supplementary files (Rummagene). Names were converted to human gene symbols, whatever the organism studied; row order is not kept.

Column: fonc-10-571167.nxml--Symbol
Caption: use was confirmed in a previous study (9). CHRNs consist of 16 genes ( **Table 1**)  The family genes of CHRNCHRNA1CHRNA2CHRNA3CHRNA4CHRNA5CHRNA6CHRNA7CHRNA9CHRNA10CHRNB1CHRNB2CHRNB3CHRNB4CHRNDCHRNECHRNG
Genes (16): CHRNA2 CHRND CHRNA1 CHRNA7 CHRNG CHRNA10 CHRNA6 CHRNE CHRNA3 CHRNA4 CHRNA9 CHRNB3 CHRNB1 CHRNB4 CHRNB2 CHRNA5
